Paper: PMC9016466
Gene lists read by software from the paper's tables and supplementary files (Rummagene). Names were converted to human gene symbols, whatever the organism studied; row order is not kept.

Column: dgac001.nxml--Gene
Caption: (AR), and 3 reference genes [hypoxanthine phosphoribosyl transferase (HPRT1), β-Actin (ACTB), and β-glucuronidase (GUSB)] (**Table 2**)  Primers and probes used for real-time quantitative polymerase chain reactionACTBARERS1ESR2GUSBHPRT1PGR
Genes (6): ACTB, AR, ESR2, GUSB, HPRT1, PGR
